Gene lists read by software from the paper's tables and supplementary files (Rummagene). Names were converted to human gene symbols, whatever the organism studied; row order is not kept.

Genes (5): AATF, AFF2, LAS1L, NOC2L, NOL6
Column: pgen.1002717.pdf-91-Protein

Paper: PMC3355077
